Gene lists read by software from the paper's tables and supplementary files (Rummagene). Names were converted to human gene symbols, whatever the organism studied; row order is not kept.

Genes (822): MYO1D, SDHB, GSTK1, BCL2, HMBS, FDPS, P2RX5, CDC34, NDRG3, ETFDH, KIAA1191, GOT1, COQ9, ZNF594, PGK1, IMMT, JTB, EHD1, LAMB3, HADHB, FOXRED1, PNPT1, PM20D1, DZANK1, DNAH1, ADM, ACOT6, SELENOT, ECHDC1, LRRC17, CPXM1, UAP1, TMEM147, THOP1, FIBIN, DCLK1, MPC1, FBXL6, MPZL1, PCYT2, PPARD, CCDC170, FAM180B, MVK, NDUFAF1, ALG14, PIK3IP1, MPDU1, RHOB, ITGA7, ENDOG, LGALS12, AHCYL1, PPIC, SLC6A16, GFPT2, TTLL12, TBC1D20, LIPA, PSMA6, AHSP, MAFF, PCCB, CERCAM, MARF1, RNF41, CAPN14, INSIG1, SDHA, TPI1, NAT14, PLA2G15, ACO2, CHCHD1, NCS1, CD59, GCA, PLOD1, ACAT1, RSAD1, MEMO1, CTNNBIP1, PRADC1, MRPL51, ACOX2, ACAP3, C9, MST1, FUOM, STON1, CCN4, APPL2, SPINT1, OTUD6B, VIM, WBP2, TMEM120A, UQCC5, SACK1H, ACLY, NMT2, SLC4A4, PPP1R13L, PKDCC, PLA2R1, EGR1, PHF7, L2HGDH, MAP1LC3A, NDUFB6, TKT, ADSS1, IL3RA, AVPI1, PRELID1, RUFY3, PLBD1, VDAC1, NDUFB8, CD82, AACS, UBE2A, TONSL, MRPL16, RHOF, ATRAID, MTHFD2, KIAA0408, GPR180, CLUH, MAGT1, MCRIP2, PNRC1, MED21, SENP8, SMIM7, MRPS5, ATOX1, SFXN4, GSTZ1, MRPL45, GOT2, BCAR3, MT-CO1, TMEM64, ALDOA, GLRX, PLXDC2, PSMA7, ARL8A, NDUFAF7, INTS6L, MT-CO3, CACFD1, OGDH, ALDH1L1, PSMB5, MRPL2, PTPN12, GOLM2, MDH1, ALDH6A1, PGD, TAPBP, AKIP1, LDAH, PPCS, ACTR1B, CHCHD3, OXSM, ENO1, TOMM40L, FHL1, CDK5, DUS1L, MYO1E, USP5, DGLUCY, VPS25, PXMP4, VNN1, RBPMS, USP46, TEX14, IDH2, NUBP1, MRPL58, PRDX5, RTN4, GALNT15, MAML2, NDUFA13, MRPL19, FGF13, SESTD1, ZEB2, PSME2, MCCC1, ETFRF1, NDRG1, DLAT, ATP5F1B, HDHD2, KLF6, PEX19, GPAT3, TMEM250, MRPS11, MRPL54, NDUFB5, JADE2, NDUFS8, APOE, NEDD9, ACADM, RFT1, BRCA1, NDUFS2, ISOC2, ADK, MAPRE3, APOL6, APOO, ALAD, GRPEL1, MAMDC2, NTAN1, UNC5D, NNT, PSMD1, HSPA9, SLC25A1, MID1IP1, DKKL1, SLC16A14, TRIM24, TSC22D2, FBXW9, ITFG1, TBL1XR1, CFAP410, AKAP12, NDUFS7, SACK1A, COPS3, NDUFB2, VDAC2, HTR1E, MAP1LC3B, ATP5F1C, GP1BB, E2F5, SEMA3G, SLC16A13, KGD4, BLVRB, GPNMB, TALDO1, DHCR7, CCDC158, RPS6KB2, PLAC9, MLST8, SRSF6, SSBP2, SLC25A5, PEA15, STN1, ITPR1, PGAM1, PXDNL, BDH1, LFNG, QDPR, RBKS, SHTN1, APOC1, ARRDC4, TTPA, VIT, ASPNAT, MRPS28, EIF2AK1, SAMM50, PRKACA, ACSL1, MTX1, CBLN2, ZRANB1, PDS5B, TSPO, MYO19, POLR2E, COL3A1, BLTP3B, MSRA, NDUFB3, DECR1, YARS1, LMF1, PM20D2, LAMTOR5, MRPL9, RPP40, IL17RC, DUSP1, MRPL18, ABHD2, NDUFS3, PTGR1, NSDHL, MECR, NDUFA1, SLURP1, FABP3, ITGA8, IER5, GABARAPL1, SPECC1L, DNA2, PAM, CRYBG1, TECR, TP53INP2, FAM186B, GFM1, GPT, PXDC1, GAMT, LEP, COL5A2, MME, PTGES2, PDCL, ATP5F1D, IFT57, FAM53B, SPAAR, TMEM259, LGI3, ATP5PD, PRELID2, RPL22L1, LMAN2, ABHD1, PDGFD, CISD1, JADE1, PDHB, CRLS1, PLIN2, SARS2, ATP5MC1, ABHD15, MRPL4, DENND2C, POLDIP2, ATP5MF, APCDD1, MDH2, PSMD3, INPP5F, WASHC1, PSMD14, ARMC10, LRPPRC, RPN2, BAP1, IGSF10, GCK, MFGE8, AKT2, SFXN5, CCDC150, COQ6, FAM162A, MIGA2, MGST1, COL5A3, COL27A1, HADH, OPA3, CFI, AURKAIP1, RRBP1, PKD2, FASTK, WIPF1, MYD88, PSMD8, PPT1, TMED1, NPTX1, CYS1, AK2, FNBP1, NEXN, KCP, NREP, CCDC112, RGS16, TFB2M, MTCH2, MMP15, ZBTB3, ECHS1, MACROD1, NDUFA12, PARD3B, P4HA2, KANK2, CHCHD10, XTBD1, PDHA1, FOSL2, ZFYVE21, MRPL28, TUBB, ATPAF2, TMEM126A, SLC25A39, TGIF1, MRPL12, GPX4, LIPT2, COXFA4, NQO1, DBT, ALDH16A1, NUBPL, GLUL, CHAF1A, FBLN5, SDHC, ATP5MC3, MFSD8, PXMP2, KAZALD1, GCDH, ARHGAP31, IQSEC3, PICALM, GET3, MKX, FADS2, SLC6A12, LONP1, COL1A2, MRPL39, IGFBP4, MVD, NDUFB11, ECI1, NDUFA9, GSDME, MFAP4, BTG1, GFAP, PAQR6, ATP5F1A, WDR83OS, F5, TYRO3, UROD, NPHP3, LIMS2, MT-CO2, COMTD1, TYSND1, GYS1, PDHX, ITPK1, PYGL, NDUFA11, SUCLA2, RBL1, ACAD9, SLC16A5, RORB, NAA10, MMUT, NADK, SPAG7, P3H1, CHODL, MALSU1, SNX21, SERPINH1, GHITM, CREB3L2, GRAMD2A, CD9, ENSA, TES, METTL15, PCGF5, GPX8, CPPED1, CEBPB, DPP3, PSMB3, FABP5, HSD17B10, BACH1, RNF19B, PRDX6, TMT1B, PSMB2, CRAT, TIMM44, PRDX1, ALDH4A1, STARD4, FAM89A, ZNF219, CLEC11A, EBP, GPR137B, PSMB1, MRPL48, NDUFA8, SLC2A4, EDA2R, MRPS12, ACACA, BUD23, NECAB1, ACYP2, ECHDC2, MRPL27, BMP1, GAN, SLC25A11, HIBCH, ING3, TMEM208, TTC36, S100A1, ATP5MG, SHC1, CCDC3, TRAP1, LDHD, TMEM52, SMURF1, HMGCS2, DUSP23, NMT1, AP2S1, PIM1, PMPCA, SLC25A22, TDRD6, SRPX, NID2, ETFA, ATP5MJ, ABCC6, MSRB1, TMEM183A, TIMP2, NFKBIL1, CPT1A, ANGPTL4, CES1, TOX, ME1, KAT5, KLF2, VMA21, ABHD3, CHPT1, SOX4, DMAC2, MT-ND4, MITF, TXNIP, COQ2, SYT9, BEX4, APEX1, MT-ND4L, IBA57, PRDX3, FASTKD4, PSMB7, ATP5PB, RNF150, BOLA3, LZTS3, MRPL40, COQ7, FAH, WNK1, LPCAT2, PTPN2, MTURN, TACC2, FANK1, ACADL, MORC2, CLPTM1, DBNDD2, SUPV3L1, DLD, CES3, TMEM200B, MTSS2, COMMD9, TBC1D22A, PHF10, ACAD10, MRPL37, GALM, GUCY2C, CCDC71L, SPCS1, THBS2, TIMP3, EMC3, PSPH, MMP2, ADAMTS2, FAM181A, TXNL1, FASN, VWA8, ATP5PO, DIXDC1, APOC3, TXN2, IGFBP5, AGPAT3, KIFC2, MCCC2, LUM, SRA1, SPARC, ATG7, IARS1, TENM4, BLVRA, PPA1, MMP19, PLA2G6, CLYBL, TUBA1C, ACO1, VWA2, NDUFA10, PEAK1, CDS2, CHCHD2, SDHD, CD164, SCD, SLCO1A2, ACSS2, PDPR, EML5, NME4, LBP, NPR3, UBQLN1, BCKDHA, CCN2, FADS1, ULK2, SLC39A3, GNPAT, RHBDD3, CDKN1C, PLP2, RAI2, NAP1L1, RAN, TECTB, IDH3B, GANAB, HOGA1, KANK1, STK39, PGAP6, TLE3, GPI, EPB41L2, WSB2, HMGXB4, MRRF, G6PD, GFUS, MT-ATP8, HSD17B12, CTSA, ENDOD1, CHRDL1, EZR, NDUFS1, NRP2, LARGE1, GRHPR, DHCR24, TARBP2, PODN, SPP2, SLC30A1, PLPP6, BLOC1S1, LENG1, PTPRU, MBNL1, PTPN14, PHLDB2, ADGRG2, LCN2, HSPB2, ABCB6, COL5A1, THBS1, NDUFV1, EPB41L1, CSAD, COA8, SELENOP, PDP1, SLC38A12, NCLN, TOMM6, GART, HAGH, ARMC5, NLN, ALDH18A1, TAB3, ANKRD9, PRMT2, ACAT2, FARS2, ATOH8, ATP5MK, SCARB1, HEXA, PYCR1, GCLM, RTN3, PKM, RPL7L1, TCAF1, HINT2, AKAP1, PTPMT1, PGM1, TPMT, CSRP2, BSCL2, IDH3G, BCAP31, ZNF462, NIPSNAP2, DLC1, VCP, MPC2, NDUFAB1, ATP10D, PFKFB1, KXD1, MPST, PCBD2, AMACR, ATPAF1, SERHL2, PDP2, IFI44, STC2, RDH16, PPP1R15A, MMP23B, SLC25A10, PTGDR2, HAX1, ARSJ, KNTC1, DNM1L, TIMM13, CS, GLRB, GLDN, MLXIPL, KRT24, GATD3, CTSK, NDUFB9, PMPCB, ACOT8, ECSIT, ACER3, MYORG, KMT2E, BRI3BP, FUNDC2, CNBP, CRIM1, TM7SF2, ATP6V0D1, AIFM1, RGSL1, PECR, SLC25A30, SEC14L5, COQ3, ADCYAP1R1, TIMM50, ATP5MC2, SIGMAR1, HIBADH, IDH3A, C1QTNF5, MTO1, SDHAF2, REEP6, LARS2, LSS
Column: 42003_2019_574_MOESM9_ESM.xlsx-Adipose-Unnamed_1
Caption: with a selective increase in adiposity occurring in the autumn. Of those 984 genes, 26**7**  Supplementary Data 7

Paper: PMC6744400
